Paper: PMC10709857
Gene lists read by software from the paper's tables and supplementary files (Rummagene). Names were converted to human gene symbols, whatever the organism studied; row order is not kept.

Column: 12876_2023_3001_MOESM2_ESM.txt--gene
Caption: Additional file 2. The List of 364 differentially expressed ERS‑related genes in the high- and low-risk groups
Genes (317): AARD, ABCA8, ABCA9, ABCC9, ABI3BP, ACTA1, ACTA2, ACTG2, ADAM33, ADAMTS16, ADAMTSL3, ADCY2, ADCY5, ADCYAP1, ADH1B, ADRA1B, AGTR1, AHNAK2, AKAP6, ALDH1A2, AMH, ANGPTL1, ANGPTL7, ANK2, ANXA8, ANXA8L1, AOX1, APOD, AR, ARHGEF26, ARL4D, ASB5, ATP1A2, BAALC, BARX1, BCHE, BHMT2, BMP3, BNC1, BNC2, BOC, BRME1, C14orf132, C1QTNF4, C7, C8orf88, CACNA2D3, CADM3, CALB2, CALD1, CAND2, CAP2, CARTPT, CASQ1, CASQ2, CAV1, CCDC136, CCDC80, CCN5, CD109, CDH19, CDH2, CFL2, CGB5, CHODL, CHRDL1, CHRM2, CHRNA3, CIDEA, CILP, CLMP, CNN1, CNTN1, COLEC11, CPA4, CPE, CPED1, CRYAB, CST2, CST6, CTNNA3, CYP1B1, CYP24A1, DACT3, DCLK1, DDR2, DES, DGKG, DMD, DNAJB5, DNER, DPP6, DPT, DPYSL3, EBF2, ECRG4, EFEMP1, ELOVL4, ENTPD8, EPHA3, EPHA7, F13A1, FABP4, FAT3, FCER1A, FERMT2, FGF10, FGF2, FHL1, FILIP1, FKBP10, FLNA, FLNC, FLRT2, FOXP2, FRRS1L, GALNT15, GAS1, GDF10, GDF6, GFRA1, GFRA3, GHR, GLP2R, GLYATL2, GNAO1, GPRASP1, GRIK3, GRIK5, GRIN2A, GRP, GRPR, HAND2, HAP1, HAS1, HOPX, HP, HS6ST3, HSPB3, HSPB6, HSPB7, HSPB8, HTR2A, IGLON5, IL1A, IL36G, IL6, INHA, ISM1, JPH2, KCNA5, KCNB1, KCNK2, KCNK3, KCNMA1, KCNMB1, KERA, KLHL4, KLHL41, KLK5, LAMP5, LDB3, LMO1, LMOD1, LONRF2, LRRN1, LRRN4, LYVE1, MAB21L2, MAMDC2, MAP1B, MAP6, MAPK4, MEOX2, METTL24, MGP, MLNR, MMP16, MORN5, MPDZ, MPPED2, MPZ, MRGPRF, MSRB3, MYH11, MYL9, MYLK, MYOC, MYOCD, NAP1L3, NAV3, NCCRP1, NECAB1, NEFH, NEFL, NEGR1, NFASC, NGF, NGFR, NIPAL4, NKAPL, NKX3-2, NOG, NPR3, NPTX1, NPTX2, NRK, NRXN2, NSG2, OGN, OMD, PAPPA2, PCDH10, PCOLCE2, PDGFRL, PDLIM3, PDZRN4, PEG3, PENK, PGM5, PGR, PHLDB2, PHYHD1, PI15, PKNOX2, PLAAT5, PLCXD3, PLIN4, PLN, PLP1, PLPPR4, PNCK, POPDC1, POPDC2, PPP1R12B, PPP1R1A, PRELP, PRG4, PRIMA1, PROK2, PRUNE2, PSD, PTCH2, PTCHD1, PTGIS, PTHLH, PTPRN, PYGM, RAB3B, RASSF8, RBFOX3, RBM24, RBPMS2, RELN, RERG, RETN, RGMA, RGS4, RNF150, RTL1, RUNX1T1, SCN7A, SCRG1, SERPINB3, SERPINE1, SERTM2, SEZ6L, SFRP1, SFRP2, SFTPD, SGCA, SGCD, SH3GL2, SHISAL1, SIX2, SLC2A4, SLC7A2, SLIT2, SLIT3, SMYD1, SNORC, SOX10, SPARCL1, SPOCK1, SRPX, SSC5D, STON1, STUM, SUSD5, SYNC, SYNM, SYNPO2, SYT4, TAC1, TACR1, TAGLN, TCEAL2, TCEAL7, TENM1, TFPI2, THBS4, TMEM100, TMEM252, TMEM35A, TMEM59L, TMOD1, TMPRSS11D, TMTC1, TNN, TNS1, TRPC4, TRPM6, VIP, WASF3, ZFHX4, ZFPM2, ZNF471
